Paper: PMC3179723
Source: Rummagene, which extracts columns of genes from supplementary tables. Genes are given as human symbols even where the study used another organism, and not in the table's order.

Column: 1465-9921-12-114.nxml--Cytokine
Caption: disease is complex. Th2 cells secrete and express a variety of cytokines and receptors [**4**]  Effector cytokines as targetsIL-2IL-3IL-4IL-5IL-6IL-9IL-10IL-12IL-13IL-15IL-17AIL-17FIL-18IL-19IL-21IL-22IL-23IL-25IL-27IL-31IL-33IFN-γTGF-ßTNF-α
Genes (15): IL10 IL13 IL15 IL17A IL17F IL18 IL2 IL22 IL27 IL3 IL31 IL4 IL5 IL6 IL9
